Gene lists read by software from the paper's tables and supplementary files (Rummagene). Names were converted to human gene symbols, whatever the organism studied; row order is not kept.

Genes (9): ARID5B ASXL1 ATM BCOR BIRC3 BRAF CARD11 CCND2 CHD2
Column: 41375_2025_2797_MOESM2_ESM.pdf-13-ARID1A

Genes (9): DDX3X DIS3 EGR2 EWSR1 FAM50A FBXW7 GNB1 H1-4 IKBKB
Column: 41375_2025_2797_MOESM2_ESM.pdf-13-CREBBP

Genes (9): INO80 IRF4 ITPKB KLHL6 KMT2D KRAS MAP2K1 MED12 MGA
Column: 41375_2025_2797_MOESM2_ESM.pdf-13-IKZF3

Genes (9): NFKBIE NOTCH1 NRAS NSD1 PIM1 POT1 PTPN11 RPS15 RUFY1
Column: 41375_2025_2797_MOESM2_ESM.pdf-13-MYD88

Genes (9): SETD2 SF3B1 SP140 SPEN TP53 TRAF2 TRAF3 XPO1 ZMYM3
Column: 41375_2025_2797_MOESM2_ESM.pdf-13-SAMHD1

Paper: PMC12875869
